Paper: PMC10866455
Gene lists read by software from the paper's tables and supplementary files (Rummagene). Names were converted to human gene symbols, whatever the organism studied; row order is not kept.

Column: NIHMS1962932-supplement-1.pdf-9-Unnamed_0
Genes (9): RNF43, SFRP4, FRAT2, PARP4, HMGB1, LGR4, LGR5, PMS2, NKD2

Column: NIHMS1962932-supplement-1.pdf-10-MMR
Genes (23): POLD3, RFC1, MLH3, POLD1, RFC5, RPA4, EXO1, RPA1, POLD4, RPA3, MSH6, RFC4, SSBP1, PCNA, MSH3, PMS2, RPA2, RFC3, LIG1, MLH1, RFC2, MSH2, POLD2

Column: NIHMS1962932-supplement-1.pdf-11-CTBP2
Genes (79): TBL1Y, GPC4, CREBBP, NFATC2, PRKACB, VANGL1, SMAD4, PSEN1, SMAD3, EP300, NLK, ROR1, CCND1, PRKCA, NFATC3, PLCB2, PRKACA, SKP1, CUL1, CAMK2D, RYK, JUN, PRKCB, RAC1, TLE4, DAAM1, PRKCG, FOSL1, RBX1, RUVBL1, CAMK2A, CTNND2, SIAH1, BTRC, CACYBP, ROCK2, MYC, PPP3CA, MAP3K7, CAMK2G, PPP3CB, CAMK2B, PLCB1, TBL1XR1, PPP3R1, MAPK10, CCN4, PRICKLE2, PLCB4, TP53, RAC2, PLCB3, TLE7, TLE2, PRICKLE1, TBL1X, PRICKLE3, TLE3, PPARD, VANGL2, PPP3CC, NFATC4, PRKACG, CCND3, TLE1, DAAM2, INVS, PRICKLE4, CCND2, MAPK9, RHOA, PPP3R2, TLE6, RAC3, MAPK8, MMP7, ROR2, FBXW11, NFATC1
